Gene lists read by software from the paper's tables and supplementary files (Rummagene). Names were converted to human gene symbols, whatever the organism studied; row order is not kept.

Genes (6): C5, CARD8, FAIM, GRIN2A, PTMA, TP63
Column: 1423-0127-18-80.nxml--Symbol
Caption: and pathway database to identify the candidate miR-1-targeted genes involved in apoptosis. During a **4**  qRT-PCR confirming miR-1 down regulates genes in different cell linesC5CARD8FAIMCRIN2APTMATP63

Genes (5): C5, CARD8, FAIM, PTMA, TP63
Column: 1423-0127-18-80.nxml--Symbol_cell; 1423-0127-18-80.pdf-7-Symbol_cell

Genes (7): C5, CARD8, FAIM, GAPDH, GRIN2A, PTMA, TP63
Column: 1423-0127-18-80.pdf-1-Symbol

Paper: PMC3238347
